Gene lists read by software from the paper's tables and supplementary files (Rummagene). Names were converted to human gene symbols, whatever the organism studied; row order is not kept.

Genes (11): TP53, SMAD3, CTNNB1, FBXW7, RNF43, KRAS, GNAS, SMAD4, ARID1B, SMAD2, APC
Column: 10434_2025_18672_MOESM3_ESM.docx-0-GENE

Paper: PMC12901230
